Paper: PMC13810602
Gene lists read by software from the paper's tables and supplementary files (Rummagene). Names were converted to human gene symbols, whatever the organism studied; row order is not kept.

Column: ao6c06831_si_001.xlsx-Table_S1-Unnamed_1
Genes (287): ATIC, NR1I2, BACE1, THRA, ARL5A, PAH, CMA1, NR1H4, IL2, HRAS, CDA, HAGH, RORA, PDE3B, HSPA8, THRB, AMD1, RXRB, PDE4B, LCN2, TYMS, GSR, DPP4, TRAPPC3, ISG20, KDR, F7, REN, BLVRB, ELANE, ESRRG, C1S, RAB11A, HSD11B1, CA2, RNASE3, FGFR2, APCS, NQO1, TNNC1, MDM2, B3GAT1, GSK3B, PAPSS1, BCAT2, PDE5A, GART, HPRT1, CES1, CA1, CTSV, PAK6, ADH5, MAOB, ATOX1, GP1BA, ALDH2, FHIT, AKR1B1, MMP9, PDPK1, PPCDC, PRKACA, XIAP, TGFBR2, PADI4, PNP, S100A9, STS, AKR1C2, SERPINA1, CFD, FABP4, PLEKHA4, ADH1C, ABO, UCK2, CTSF, GNPDA1, KYAT1, CCL5, RNASE2, PGR, DDX6, ANG, FABP7, AR, CTSS, ACP3, CA12, ALB, LTA4H, YARS1, SEC14L2, HSP90AA1, TGFB2, PDK2, FABP5, AZGP1, PLAU, MMP12, PLA2G10, AMY1A, HDAC8, ARG1, LDHB, ITGAL, FABP3, FAP, SHMT1, TNK2, HNF4G, ADAM17, NR3C1, JAK2, SHBG, NQO2, GSTT2B, MMP13, RXRA, RARA, MTAP, CASP7, HPN, SOD2, PPP5C, DCK, AKR1C3, PAK5, CSNK1G2, BMP7, MAPK8, APOA2, CRABP2, TPI1, MMP8, TGFBR1, LGALS7B, CALM3, DTYMK, MAPK10, CDC42, BIRC7, ANXA5, PLA2G2A, MTHFD1, AHCY, BAG1, NCS1, EPHB4, IMPDH1, TTR, CTSG, IMPA1, SELP, PARP1, HK1, APRT, PIK3CG, CYP2C8, ITK, CD209, CHEK1, ERI1, SRM, LYZ, CYP2C9, EPHX2, MME, CTSB, PNPO, CHIT1, NOS2, FNTA, PTPN11, EPHA2, ARG2, RNASE4, ERBB4, HINT1, GCDH, STAT1, AMY2A, ZAP70, TGM3, AMY1B, NMNAT1, VDR, HSD17B11, ALDOA, CCNA2, KIF11, DPEP1, HCK, GSTM1, PYGL, FDPS, TREM1, MAPK14, DDX39B, ADK, GPI, RBP4, OTC, RAC2, MAN1B1, MAP2K1, GSTP1, DHFR, CTSK, WAS, MAPK1, LSS, LGALS7, FABP6, NR1H2, LGALS3, GSTZ1, METAP2, BCHE, PGF, HSD17B1, GRB2, CDK2, MMP3, SORD, JAK3, EGFR, MET, FECH, PRKCQ, PIM1, ALAD, SYK, CTNNA1, F10, SRC, ABL1, GSTO1, ICAM2, IGF1, AMY1C, CDK7, ADH1B, C1R, KIT, CBR1, RAB5A, NR1H3, DUSP6, BMP2, HNMT, GC, DHODH, TPH1, F2, ESR1, SELE, BST1, HEXB, DOT1L, SULT2B1, HMGCR, TTPA, MMP16, NR3C2, PPARA, CSNK2A1, NT5M, GSTA1, LGALS2, PTPN1, SULT2A1, MAPKAPK2, FKBP1A, LCK, METAP1, IMPDH2, REG1A, GBA1, IGF1R, PPARG, NOS3, PDE4D, PCK1, PPIA, CLK1

Column: ao6c06831_si_001.xlsx-Table_S3-Table_S3_The_overlapping_genes_of_ardisiacrispin_B_AB_and_colorectal_cancer_CRC
Genes (283): CDA, NQO1, PGR, CMA1, AZGP1, SORD, EPHX2, BCAT2, SEC14L2, MAOB, FGFR2, CTSF, PDE4B, CTSB, NR1I2, JAK3, MTHFD1, F2, RAB5A, RARA, CES1, HSPA8, FNTA, GRB2, DTYMK, CTSV, IMPDH2, MAN1B1, PARP1, GART, ABL1, PPARG, PIM1, CD209, EGFR, RNASE3, WAS, ESR1, BLVRB, ALDH2, PIK3CG, ANXA5, HSP90AA1, ARG1, BIRC7, DUSP6, TPH1, FECH, HEXB, CYP2C8, IMPA1, GP1BA, GCDH, DCK, RBP4, TTPA, MMP2, AMY1C, THRA, GSTZ1, GSTM1, AMY1B, EPHB4, HNF4G, MMP13, PAH, ELANE, XIAP, GSR, MAPK8, MME, ERI1, TPI1, MTAP, ACP3, CCL5, REN, ATOX1, SRC, RARG, MDM2, DDX39B, RNASE4, ARG2, APRT, ADH1C, GSTP1, BACE1, ESRRG, UCK2, PLA2G2A, FABP3, THRB, BST1, DDX6, FDPS, S100A9, LYZ, ZAP70, PDE4D, NOS3, F10, AKR1C3, NR3C1, ACADM, PPARA, PPIA, NR1H2, GSK3B, MMP8, GSTA1, CDC42, HINT1, GBA1, PDK2, KYAT1, HCK, CCNA2, CTSK, PRKACA, ESR2, FABP4, APOA2, HSD11B1, MET, PDPK1, CSNK2A1, NR1H4, CDK2, SHBG, MMP16, BMP7, MAPK10, SHMT1, CFD, ERBB4, ADH1B, PNPO, GNPDA1, PTPN1, CTNNA1, ALB, FHIT, ADH5, MMP12, NR1I3, SYK, EPHA2, CTSS, LTA4H, DPP4, HK1, APCS, HNMT, NMNAT1, IL2, FABP7, CHEK1, HMGCR, NOS2, LGALS3, B3GAT1, TGFB2, LGALS7B, DOT1L, SELE, RAC2, FABP6, HPN, PYGL, IGF1R, VDR, REG1A, RORA, PNP, C1S, KDR, PGF, BCHE, ITGAL, MAPKAPK2, HAGH, LGALS2, ABO, CDK7, NR1H3, ADK, ITK, ADAM17, IMPDH1, CHIT1, MAPK1, PPP5C, PTPN11, YARS1, PLAU, STS, FAP, DHFR, CA2, OTC, TNK2, SRM, ATIC, AR, CTSG, TGM3, HRAS, LGALS7, CLK1, SULT2B1, AKR1B1, HPRT1, MMP3, GPI, DPEP1, PAK6, CSNK1G2, NQO2, AKR1C2, ANG, ARL5A, MAPK14, LDHB, HSD17B11, BMP2, AMD1, SULT2A1, AHCY, PDE3B, TRAPPC3, SOD2, GSTO1, CASP7, ALDOA, PCK1, NR3C2, TGFBR2, RAB11A, KIT, CA12, STAT1, NCS1, PADI4, C1R, TREM1, TYMS, ISG20, SERPINA1, FKBP1A, RXRB, GSTT2B, TTR, HSD17B1, HDAC8, PLA2G10, ALAD, SELP, CBR1, CA1, KIF11, GC, RXRA, DHODH, TGFBR1, FABP5, IGF1, PRKCQ, PAPSS1, AMY1A, F7, LCK, ICAM2, NT5M, MMP9, JAK2, PPCDC, LCN2, PLEKHA4, PDE5A, CYP2C9, MAP2K1, BAG1
